Paper: PMC11607639
Gene lists read by software from the paper's tables and supplementary files (Rummagene). Names were converted to human gene symbols, whatever the organism studied; row order is not kept.

Column: FSB2-38-e23867-s005.pdf-0-Basal_subtype_gene
Genes (23): KRT15 S100A2 SCEL FGFBP1 SPRR3 TNS4 ANXA8L1 LY6D DHRS9 LEMD1 SLC2A1 GPR87 SERPINB3 SERPINB4 VGLL1 AREG SPRR1B SACK1A KRT6C KRT17 KRT7 CST6 KRT6A

Column: FSB2-38-e23867-s005.pdf-0-classical_subtype_gene
Genes (24): CTSE VSIG2 CEACAM6 KRT20 ANXA10 ST6GALNAC1 AGR3 TFF2 AGR2 PLA2G10 BTNL8 LGALS4 TFF3 TFF1 LYZ CDH17 CLRN3 TSPAN8 REG4 SPINK4 FAM3D MYO1A CYP3A7 PRR15L

Column: FSB2-38-e23867-s005.pdf-0-Squamous_subtype_Gene
Genes (22): IGFL1 GPR87 CLCA4 CLCA2 RGS20 GJB6 KRT5 KRT6A KRT14 SPRR2A ANXA8 IVL ZNF750 CYP24A1 SLCO1B3 LY6D FAT2 S100A2 RHCG A2ML1 SPRR1B KRT13

Column: FSB2-38-e23867-s005.pdf-0-Progenitor_subtype_Gene
Genes (23): TFF1 CEACAM5 CASR NPSR1 MYO7B PHGR1 NHERF4 MUC17 CAPN9 CLDN18 EDN3 NR1I2 IHH ANXA13 CDH17 TM4SF4 TMEM238L CYP4F2 FAM3D REG4 BTNL8 CTSE MUCL3

Column: FSB2-38-e23867-s004.pdf-0-Antibody
Genes (6): S100A2 KRT17 TFF1 GATA6 KRT5 HNF4A
